Source: Rummagene, which extracts columns of genes from supplementary tables. Genes are given as human symbols even where the study used another organism, and not in the table's order.

Genes (1211): ABCE1 ABCF1 ABLIM1 ACAP2 ACIN1 ACLY ACO2 ACOT9 ACSF3 ACTB ACTN1 ACTN4 ACTR2 ADAR ADK ADNP ADSS1 AFAP1 AGFG1 AGR2 AHCTF1 AHNAK AHNAK2 AHSA1 AIF1L AIFM1 AIMP1 AIP AKAP1 AKAP12 AKR1B1 AKR1B10 AKR1C1 AKR1C2 AKR1C3 ALDH1A1 ALDH2 ALDH3A1 ALDOA ALKBH2 ALYREF ANKZF1 ANLN ANP32A ANP32B ANP32E ANXA1 ANXA2 ANXA3 ANXA4 ANXA5 AP2A1 AP3S1 APEX1 API5 AQR ARCN1 ARHGAP5 ARHGDIA ARID1B ARID3A ARIH1 ARL3 ARL6IP4 ARL6IP5 ARMC1 ARNT ARPC1B ARPC2 ARPC4 ARPC5 ARPIN ARPP19 ASCC1 ASCC3 ASPH ATF1 ATP1A1 ATP2A2 ATP5F1A ATP5F1B ATP5F1E ATP5PD ATP5PO ATP7A ATRX ATXN1L ATXN2L BACC1 BAG2 BAZ1B BBX BCAP31 BCCIP BCL9L BCLAF1 BOD1L1 BORCS5 BPTF BRCC3 BRD3 BRD4 BRIX1 BRMS1L BROX BRPF1 BTAF1 BTF3L4 BZW1 BZW2 C11orf98 C19orf53 C1orf116 C9orf78 CA12 CACYBP CALD1 CALM1 CALM2 CALM3 CALR CAMK2G CAMTA1 CANX CAP1 CAPZA1 CAPZA2 CAPZB CARD6 CASP7 CAST CAT CAVIN2 CBLL1 CBX3 CBX5 CC2D1A CCDC124 CCDC86 CCDC9 CCM2 CCNA2 CCNK CCNT2 CCT2 CCT3 CCT5 CCT6A CCT7 CCT8 CD2BP2 CD44 CD46 CD55 CDC42 CDC42BPB CDK12 CDK13 CDK2 CDK5 CDYL CEBPB CEBPZ CELF1 CEP41 CFDP1 CFL1 CFL2 CGGBP1 CHAMP1 CHD1L CHD3 CHD4 CHD8 CHERP CHMP1B CHMP2A CHMP2B CHMP4B CHORDC1 CHRAC1 CIAPIN1 CIC CISD1 CKAP4 CLASP2 CLASRP CLINT1 CLIP1 CLTA CLTB CLTC CLTCL1 CMAS CMTR1 CNN2 CNN3 CNOT1 CNOT12 CNOT3 COG1 COIL COPA COPS4 COPS7B COPZ1 CORO1B CORO1C COTL1 COX4I1 COX5A CPLX2 CPS1 CPSF1 CPSF6 CREB1 CREBBP CRTC3 CSE1L CSRP1 CSTB CTBP2 CTCF CTNNA1 CTSD CTTN CUL1 CUL3 CUL4A CUL5 CWC15 CYB5R3 CYCS CYFIP1 CYP1A1 CZIB DAZAP1 DBI DBNL DCAF1 DCPS DCTN2 DCTN6 DCUN1D5 DDT DDX1 DDX10 DDX17 DDX21 DDX24 DDX39A DDX39B DDX3X DDX41 DDX42 DDX46 DDX5 DDX52 DEK DENND1A DENR DFFA DGCR8 DHX15 DHX29 DHX37 DHX9 DIDO1 DKC1 DLD DNAJB1 DNAJC12 DNAJC13 DNM1L DNMT3A DOCK5 DPF2 DPP9 DPYSL2 DR1 DRG2 DSP DSTN DTX3L DYNC1I2 DYNC1LI2 EBNA1BP2 ECH1 ECHDC1 EDC4 EDF1 EEF1A1 EEF1D EEF1G EEF2 EFHD2 EHBP1 EHD4 EHMT1 EHMT2 EIF2A EIF2S2 EIF2S3 EIF3A EIF3B EIF3C EIF3CL EIF3D EIF3G EIF3J EIF3L EIF4A1 EIF4A3 EIF4B EIF4G1 EIF4G2 EIF4H EIF5A EIF5A2 EIF5AL1 EIF5B ELOA ELOC EMD EML4 ENAH ENO1 ENSA EPB41L1 EPHX1 EPRS1 ERC1 ERCC3 ESD ESF1 ETFA ETFB EXOC4 EZR FABP5 FAM107B FAM120A FAM169A FAM50A FANCD2 FARSB FBL FBN1 FBRS FCGR1A FEN1 FHIP2A FIP1L1 FKBP3 FKBP4 FLNA FLNB FLYWCH2 FNBP1L FNBP4 FOXK1 FOXK2 FRG1 FTL FTSJ3 FUBP1 FUS G6PD GANAB GAPDH GATAD2A GATAD2B GBF1 GBP1 GCLM GCN1 GDI2 GEMIN5 GIGYF1 GIGYF2 GINS3 GIPC1 GLUD1 GMFB GMPR2 GNE GNG12 GNL3 GOT2 GPATCH8 GPI GPKOW GPN1 GPRC5A GSE1 GSTO1 GTF2E2 GTF2F1 GTF2I GTF3C1 GTF3C4 GTPBP4 H1-10 H1-2 H1-4 H2AC12 H2AC14 H2AC17 H2AC7 H2AX H2AZ1 H2BC11 H2BC13 H2BC14 H2BC17 H2BC26 H2BC3 H2BC5 H3-3B H3C12 H3C13 H4C16 HACD3 HADHA HAT1 HCFC1 HDAC1 HDAC4 HDAC6 HDGF HDGFL2 HDLBP HEXIM1 HINT1 HM13 HMBS HMGA1 HMGB1 HMGB2 HMGB3 HMOX2 HNRNPA0 HNRNPA1 HNRNPA2B1 HNRNPC HNRNPD HNRNPF HNRNPH1 HNRNPK HNRNPL HNRNPM HNRNPU HNRNPUL1 HNRNPUL2 HP1BP3 HPCAL1 HSD17B4 HSP90AA1 HSP90AB1 HSP90B1 HSPA1A HSPA1B HSPA2 HSPA4 HSPA4L HSPA5 HSPA8 HSPA9 HSPB1 HSPD1 HSPE1 HSPH1 HTATSF1 HUWE1 HYOU1 IDH1 IFI16 IGBP1 IL18 ILF3 ILKAP IMMT INTS10 INTS12 INTS15 IPO7 IQGAP1 IRF2BP1 IRF2BP2 IRS4 ITGB1 ITIH2 ITPR3 ITPRID2 JMJD1C JPT1 JPT2 KBTBD2 KDM2B KDM3B KGD4 KHDRBS1 KHSRP KIF1C KIF23 KIF2A KIF5B KNOP1 KPNA1 KPNA6 KRI1 KRT1 KRT18 KRT6A KRT7 KRT8 KRT81 KTN1 KYNU LACTB LAMB1 LANCL1 LARP1 LARP7 LARS1 LASP1 LDHA LDHB LENG8 LIG1 LIG3 LIMA1 LIMCH1 LMNA LMO7 LPP LRPPRC LRRC59 LRRFIP1 LSM14A LSM6 LSR LXN LYAR LYPLAL1 MACF1 MACROH2A1 MAD1L1 MAFK MAGED2 MAGOH MAGOHB MANF MAP1B MAP2K4 MAP2K6 MAP4 MAP7 MAPRE1 MAPRE3 MATR3 MAVS MBD2 MBD3 MCRIP2 MCTS1 MDH1 MDH2 MECP2 MED1 MED12 MED14 MED27 METTL16 METTL5 MFAP1 MGA MGST1 MIF MISP MKI67 MLH1 MORC2 MOSPD3 MPHOSPH6 MPRIP MRE11 MSH2 MSH6 MSL1 MSN MTA1 MTA2 MTDH MTHFD1 MTMR12 MTREX MX1 MYBBP1A MYG1 MYH9 MYL6 MYL6B MYOF NAA50 NACA NANS NAP1L1 NAP1L4 NASP NAT10 NBN NCAPD2 NCBP1 NCBP2 NCDN NCKAP1 NCOA2 NCOA6 NCOR1 NCOR2 NECAP1 NECAP2 NELFA NELFE NFIA NFIC NHEJ1 NHLRC2 NIFK NIPBL NKAP NME2 NOC2L NOC4L NOL6 NOLC1 NONO NOP14 NOP2 NOP56 NOP58 NOP9 NOSIP NPM1 NQO1 NSD2 NSD3 NSF NSFL1C NSMCE4A NSRP1 NSUN2 NUB1 NUCKS1 NUCLEOLIN NUDC NUDT21 NUMA1 NUP133 NUP153 NUP50 NUP98 NVL NXF1 OAS3 OBI1 OCIAD1 OCRL OGDH OGT OLA1 ORC2 ORC4 P4HB PABPC1 PABPN1 PACS1 PAF1 PAFAH1B1 PAGR1 PAICS PAK2 PAPSS1 PARK7 PARN PARP1 PATL1 PAWR PAXX PCBP1 PCBP2 PCMT1 PCNA PCNP PCYOX1 PCYT1A PDAP1 PDCD5 PDE4D PDIA3 PDIA4 PDIA6 PDLIM1 PDLIM5 PDLIM7 PDS5A PDZD8 PEAK1 PELP1 PES1 PFDN4 PFKL PFKM PFKP PFN1 PGAM1 PGD PGK1 PGM2 PGRMC2 PHB1 PHC2 PHC3 PHF10 PHF20L1 PHF23 PHF5A PHF6 PHIP PHLDB2 PIK3C2A PKM PKN2 PLA2G4A PLEC PLIN3 PLOD2 PLS3 PML PNKP PNPT1 POGZ POLD3 POLDIP3 POLR1G POLR2A POM121 POM121C POR POTEF PPA1 PPA2 PPAN PPHLN1 PPIA PPIB PPIL2 PPIL4 PPME1 PPP1CA PPP1CB PPP1R11 PPP1R12A PPP1R14A PPP1R14B PPP1R8 PPP2R2A PPP2R5D PPP4R3A PPWD1 PQBP1 PRC1 PRCC PRDM2 PRDX1 PRDX6 PRKAR2A PRKCSH PRKDC PRMT1 PRMT5 PRP4K PRPF3 PRPF38B PRPF4 PRPF8 PRR12 PRRC2C PSIP1 PSMA1 PSMA3 PSMA4 PSMA6 PSMA7 PSMB1 PSMB3 PSMC1 PSMC2 PSMD9 PSME1 PSME2 PSME3IP1 PSPC1 PTBP1 PTBP3 PTGES3 PTGR1 PTPN2 PTPN23 PUF60 PUM3 PUS7 PWWP2B PYGB PYGL QRICH1 QSER1 RAB11A RAB11FIP1 RAB1A RAB3GAP2 RACGAP1 RAI1 RALY RAN RANBP2 RB1 RBBP4 RBBP6 RBM10 RBM14 RBM15 RBM17 RBM22 RBM25 RBM27 RBM28 RBM33 RBM39 RBMX RCC2 RCOR1 RCOR3 RDX RECQL REEP5 RFC1 RFC4 RGS10 RIC8A RIF1 RNASEH2B RNF113A RNF213 RNMT RPA1 RPAIN RPF2 RPL10 RPL10A RPL11 RPL12 RPL13 RPL13A RPL14 RPL17 RPL18 RPL18A RPL19 RPL22 RPL23 RPL23A RPL24 RPL26 RPL27 RPL27A RPL28 RPL29 RPL3 RPL30 RPL31 RPL32 RPL34 RPL35 RPL36A RPL36AL RPL4 RPL5 RPL6 RPL7 RPL7A RPL8 RPLP2 RPN1 RPP38 RPS10 RPS11 RPS12 RPS13 RPS14 RPS15A RPS16 RPS17 RPS19 RPS2 RPS20 RPS21 RPS23 RPS24 RPS25 RPS29 RPS3 RPS3A RPS4X RPS5 RPS6 RPS7 RPS8 RPS9 RPSA RRBP1 RREB1 RRP12 RRP15 RRP7A RRP8 RRP9 RRS1 RSF1 RSL1D1 RTF1 RTF2 RTN4 RUVBL2 S100A10 S100A11 S100A16 S100A4 S100A6 SAE1 SAFB SAFB2 SAMD4B SAMHD1 SAP30BP SARNP SART1 SART3 SBDS SEC22B SEC24B SELENOH SEPTIN7 SEPTIN9 SERBP1 SERPINB1 SERPINB3 SET SETD2 SF1 SF3A1 SF3B1 SFN SFPQ SGCE SH3GL1 SH3KBP1 SH3PXD2B SHANK2 SIN3A SIN3B SIPA1L3 SKIC2 SKIL SKP1 SLC25A3 SLC25A5 SLC25A6 SLC27A2 SLC3A2 SLC4A1AP SLK SLTM SMARCA1 SMARCA5 SMARCC1 SMARCC2 SMARCD1 SMC1A SMC3 SMC5 SMN2 SNRNP40 SNRPA SNRPA1 SNRPB SNRPB2 SNRPC SNRPE SNRPG SNRPN SNU13 SNW1 SNX1 SNX12 SNX2 SNX6 SNX9 SON SPAG7 SPAG9 SPEN SPIN1 SPTAN1 SPTBN1 SRBD1 SRP14 SRP68 SRPK1 SRRM1 SRRM2 SRSF2 SRSF4 SRSF6 SRSF7 SS18L1 SSB SSRP1 STAT1 STAT2 STAT6 STIM1 STIP1 STMN1 STMN2 STOM STRN STRN3 STT3B STX5 SUB1 SUGP2 SUMO2 SUPT16H SUPT5H SUZ12 SYMPK SYNCRIP SYNPO SYVN1 TACC2 TAF15 TAF3 TAGLN2 TALDO1 TANGO6 TARDBP TARS1 TBC1D17 TBC1D5 TBCA TBCB TCEA1 TCF20 TCOF1 TCP1 TECR TERF2 TERF2IP TES TEX10 TFIP11 TGM2 THOC2 THOC5 THRAP3 THUMPD1 THYN1 TJP1 TKT TLE1 TLE3 TLN1 TMEM230 TMOD3 TMPO TNFAIP2 TOMM34 TOMM70 TOP1 TOP2A TOP2B TOX4 TP53BP1 TPD52 TPD52L1 TPD52L2 TPI1 TPM2 TPM4 TPR TRA2A TRA2B TRAP1 TRIM22 TRIM25 TRIM33 TRIP12 TRIP4 TRIR TRMT1L TSLIG2 TSLIG3A TSNAX TSPYL5 TSSC4 TUBA1B TUBB TUBB4B TUFM TXN TXNRD1 U2AF2 U2SURP UBA1 UBA52 UBE2E1 UBE2I UBE2K UBE2N UBE2T UBE2V2 UBFD1 UBR3 UCHL1 UGDH UGP2 UIMC1 UNC45A UPF1 URI1 USP3 USP47 USP7 UTP3 VAPA VAPB VARS1 VASP VCL VCP VDAC3 VIM VIRMA VPS11 VPS13C VPS33A VPS33B VTA1 WAPL WBP11 WBP4 WDHD1 WDR12 WDR43 WDR44 WDR77 WIZ XPC XPO5 XRCC1 XRCC4 XRCC5 XRCC6 YBX3 YKT6 YLPM1 YTHDC1 YWHAB YWHAE YWHAG YWHAQ YWHAZ ZBTB7A ZBTB7B ZC3H18 ZC3H4 ZC3HAV1 ZC3HC1 ZFP91 ZFR ZMAT2 ZMYM2 ZMYM4 ZMYND8 ZNF148 ZNF207 ZNF280C ZNF326 ZNF512B ZNF592 ZNF598 ZNF609 ZNF638 ZNF652 ZNF687 ZNF800 ZNF827 ZRANB2 ZYX
Column: 41419_2025_8113_MOESM2_ESM.xlsx-List_of_lactylation_sites-Unnamed_4

Paper: PMC12639135
